Paper: PMC8732954
Gene lists read by software from the paper's tables and supplementary files (Rummagene). Names were converted to human gene symbols, whatever the organism studied; row order is not kept.

Column: Table_2.xlsx-swiss_brown_duplicate_genes_cou-Gene_name
Caption: Swiss genome, ordering the duplicated genes in order of the most numerous duplications ( **Supplementary Table 2**)  Click here for additional data file
Genes (73): FOXO4, RHOV, PRRC2B, RGR, COL1A1, BMPR1A, AK8, GPR15LG, OR51G2, EME1, OR52N1, EPN3, MYCBPAP, IL2RG, UCK1, GHITM, MED12, PPP1R9B, OPN4, RND2, LRIT2, NTNG2, LENG9, SAMD14, XYLT2, SYT15, TTF1, ACTL7A, ACTL7B, RNF215, GTF3C4, POMT1, ADIRF, ANXA8L1, DDX31, PAEP, MRPL27, RSAD1, SPACA9, BARHL1, CDHR1, LRIT1, SNCG, SEC14L2, WAPL, LCN9, SGCA, GTF3C5, GFI1B, ELP1, LRRC59, SAC3D1, RALGDS, SHLD2, LDB3, GLT6D1, CEL, GPRIN2, TMEM92, SNX15, DLX3, DLX4, ABCC3, CLDN34, SPATA20, TMSB15A, MMRN2, ACSF2, CACNA1G, PDK2, CHAD, CCSER2, PRRT1B
